Paper: PMC9629840
Source: Rummagene, which extracts columns of genes from supplementary tables. Genes are given as human symbols even where the study used another organism, and not in the table's order.

Column: fnins-16-945278.nxml--Target_genes
Caption: miRNAs. Twenty-three interactors were revealed by the analysis of the top 10 dysregulated miRNAs (**Table 8**)  Interactors of top 10 miRNAs dysregulatedLMO3AASDHPPTVEGFAIFRD1ZNF763FGFR1OP2SEC61BTRIM71AMZ2EHD3MBD1TBC1D4WIPI2AP2A2MAP1AMOGRPL37AUSP33ZDHHC21ZNF227AUTS2LIMD2PCYOX1SCARNA9
Genes (12): ARL15 BRAF IL6 MMP14 MYO6 PIM1 PSAT1 RBBP9 STAT1 TRPC4 TWSG1 USP48

Column: fnins-16-945278.nxml--Interactor
Genes (23): AASDHPPT AMZ2 AP2A2 AUTS2 EHD3 FGFR1OP2 IFRD1 LIMD2 LMO3 MAP1A MBD1 MOG PCYOX1 RPL37A SEC61B TBC1D4 TRIM71 USP33 VEGFA WIPI2 ZDHHC21 ZNF227 ZNF763
